Source: Rummagene, which extracts columns of genes from supplementary tables. Genes are given as human symbols even where the study used another organism, and not in the table's order.

Genes (5): GC, CYP24A1, AMDHD1, SEC23A, CYP2R1
Column: 394_2020_Article_2439.nxml--Unnamed_1
Caption: on the six SNPs associated with the genome-wide significance of p < 5 × **1**  Genome-wide significant single nucleotide polymorphisms (SNPs) for natural log-transformed 25(OH)D levels and their association with ADHDA2CYP2R1AMDHD1NADSYN1-DHCR7CYP24A1GCSEC23A

Paper: PMC8275531
